Paper: PMC6805484
Gene lists read by software from the paper's tables and supplementary files (Rummagene). Names were converted to human gene symbols, whatever the organism studied; row order is not kept.

Column: 13059_2019_1814_MOESM2_ESM.xlsx-GFP_WT_PAM2mut-Unnamed_2
Caption: In line with previous reports [18, 19, **2**]  Additional file 2: Table S1. with MaxQuant analysis of MS data from the SILAC-AP for GFP-MKRN1wt, GFP-MKRN1PAM2mut, and GFP-MKRN1RINGmut. (XLSX 1409 kb)
Genes (1094): A2ML1 AAAS AARS2 AATF ABCD3 ABCE1 ABCF2 ABHD10 ACAA2 ACAD11 ACADM ACADSB ACAT1 ACBD3 ACIN1 ACLY ACO2 ACOT1 ACOT7 ACOT8 ACP1 ACSL1 ACSL3 ACSL4 ACTG1 ACTN4 ACTR1A ADAR ADD3 ADNP ADSL AFDN AFG3L2 AGL AGO2 AGPS AHCTF1 AHCY AHNAK AIFM1 AK4 AKAP12 AKAP8 AKAP8L ALDH18A1 ALDH1B1 ALDH1L1 ALDH1L2 ALDH2 ALDH5A1 ALDH6A1 ALDH7A1 ALDH9A1 ALDOA ALOX12B ALYREF ANKFY1 ANXA1 ANXA2 AP1G1 AP1M1 AP2A1 AP2A2 AP2B1 AP2S1 AP3D1 APOD ARCN1 ARF1 ARF4 ARF6 ARG1 ARHGEF2 ARIH1 ARL8B ARPC4-TTLL3 ASNS ASPH ASS1 ATAD3A ATAD3B ATP1A1 ATP1B3 ATP2A2 ATP2B1 ATP5F1A ATP5F1B ATP5F1C ATP5MF-PTCD1 ATP5PO ATXN2 ATXN2L AZGP1 BAZ1A BAZ1B BCLAF1 BLM BLMH BOP1 BRIX1 BUB3 C1QBP CA2 CACYBP CAD CALM2 CAMK2D CAND1 CANX CAPN1 CAPZA1 CAPZB CASP14 CAT CBR1 CBX3 CCAR1 CCDC47 CCT2 CCT3 CCT4 CCT5 CCT6A CCT7 CCT8 CDC27 CDC5L CDIPT CDK1 CFL1 CHAMP1 CHCHD3 CHD4 CHTOP CHUK CKAP5 CKB CKMT1A CLIC1 CLPX CLTC CMAS CNP COMT COPA COPB1 COPB2 COPE COPG1 COPG2 COPZ1 COQ8A CPNE3 CPS1 CPSF1 CPSF2 CPSF3 CPT1A CRNKL1 CS CSDE1 CSE1L CSTA CSTF1 CTBP1 CTBP2 CTNND1 CTPS1 CTSD CUL1 CYB5R3 CYFIP1 DAP3 DARS1 DARS2 DBN1 DCD DDB1 DDOST DDX1 DDX10 DDX17 DDX18 DDX19A DDX21 DDX23 DDX27 DDX39A DDX39B DDX3X DDX41 DDX46 DDX47 DDX5 DDX50 DDX51 DDX56 DDX6 DECR1 DHRS4 DHRS7B DHX15 DHX29 DHX30 DHX36 DHX37 DHX40 DHX9 DIMT1 DIS3 DKC1 DLAT DLD DLST DNAJA3 DNAJB11 DNMT1 DNTTIP2 DOCK7 DPM1 DSC1 DSC3 DSG1 DSP DTNA DYNC1H1 DYNC1I2 ECH1 ECHS1 ECI1 EDC4 EEF1D EEF1G EEF2 EEFSEC EFTUD2 EIF1AX EIF2A EIF2AK2 EIF2B5 EIF2S1 EIF2S2 EIF2S3 EIF3A EIF3B EIF3C EIF3F EIF4A1 EIF4A3 EIF4G2 EIF6 ELAC2 ELAVL1 ELP1 EMC1 EMD ENO1 EPB41 EPB41L2 EPB41L3 EPRS1 ERLIN1 ERLIN2 ERP29 ESYT1 ESYT2 ETFA ETFB EWSR1 EZR FABP5 FAF2 FAM120A FAR1 FARSA FARSB FASN FASTKD5 FBL FDPS FECH FEN1 FH FIP1L1 FLNA FLNB FLNC FMR1 FTSJ3 FUBP1 FUBP3 FUS G6PD GANAB GAPDH GART GATD3 GCAT GCN1 GEMIN4 GEMIN5 GFM1 GFM2 GFPT1 GGCT GLS GLUD1 GMPS GNAI3 GNB1 GNE GNL2 GNL3 GNL3L GOLGA4 GOT2 GPATCH4 GRHPR GRSF1 GRWD1 GSDMA GSPT1 GSTP1 GSTZ1 GTF2I GTF3C1 GTF3C3 GTF3C4 GTF3C5 GTPBP4 GTPBP6 GUF1 H1-0 H1-10 H1-2 H1-4 H2AC14 H2AZ2 H3-3B H4C1 HACD3 HADHA HADHB HAL HAX1 HBS1L HCFC1 HDHD5 HEATR1 HELZ HIBCH HINT2 HK1 HK2 HNRNPA0 HNRNPA1 HNRNPA2B1 HNRNPA3 HNRNPAB HNRNPC HNRNPD HNRNPDL HNRNPF HNRNPH1 HNRNPH2 HNRNPH3 HNRNPK HNRNPL HNRNPLL HNRNPM HNRNPR HNRNPU HNRNPUL1 HNRNPUL2 HP1BP3 HSD17B10 HSD17B12 HSD17B4 HSD17B7 HSDL1 HSP90AA1 HSP90AB1 HSP90B1 HSPA1A HSPA4 HSPA5 HSPA6 HSPA8 HSPA9 HSPB1 HSPD1 HSPH1 HTATIP2 HUWE1 IARS1 IARS2 IDH2 IDH3A IDH3B IDH3G IGF2BP1 IGF2BP2 IGF2BP3 IGSF9B IK ILF2 ILF3 ILKAP IMMT INTS11 INTS13 INTS7 INTS8 IPO4 IPO5 IPO7 IPO9 IQGAP1 IRS4 JUP KARS1 KAT7 KDM1A KHDRBS1 KHSRP KIF11 KIF1A KIF2A KIF5B KIFBP KPNA2 KPNA3 KPNB1 KRT18 KTN1 L2HGDH LANCL1 LAP3 LARP1 LARP4 LARP4B LARS1 LARS2 LAS1L LBR LCN1 LDHA LDHB LEMD3 LENG8 LETM1 LGALS7 LIG3 LITAF LMNA LMNB1 LMNB2 LONP1 LRBA LRCH2 LRPPRC LRRC40 LRRC47 LRRC59 LRSAM1 LSG1 LTF LYPLA1 LYZ MACROH2A1 MACROH2A2 MAGED2 MAGOHB MAP1B MARK2 MARS2 MATR3 MCCC1 MCCC2 MCM2 MCM3 MCM3AP MCM4 MCM5 MCM6 MCM7 MDC1 MDH2 MDN1 MED16 MEN1 MFN2 MIF MKI67 MKRN1 MMUT MOV10 MPDU1 MPG MPHOSPH10 MRE11 MRPL1 MRPL11 MRPL12 MRPL14 MRPL16 MRPL19 MRPL22 MRPL39 MRPL4 MRPL44 MRPL46 MRPS14 MRPS15 MRPS16 MRPS18B MRPS2 MRPS21 MRPS22 MRPS23 MRPS25 MRPS26 MRPS27 MRPS28 MRPS31 MRPS33 MRPS7 MRPS9 MSH2 MSH3 MSH6 MSI1 MTA1 MTA2 MTHFD1 MTHFD1L MTIF2 MTPAP MTREX MYBBP1A MYEF2 MYH10 MYH9 MYL12A MYO1B MYO1C MYO1D MYO6 NAA15 NACA NAMPT NARS1 NARS2 NAT10 NBAS NBN NCAPH NCBP1 NCBP3 NCKAP1 NDUFA10 NDUFS1 NDUFS3 NEFM NEK9 NFXL1 NKRF NMD3 NME1 NME3 NOC2L NOC3L NOL11 NOL9 NOLC1 NONO NOP16 NOP2 NOP56 NOP58 NPEPPS NPM1 NSF NSUN2 NSUN5 NT5DC1 NTPCR NUCLEOLIN NUDT21 NUDT5 NUFIP2 NUMA1 NUP107 NUP133 NUP155 NUP160 NUP188 NUP205 NUP210 NUP214 NUP88 NUP93 NUP98 NVL NXF1 OAT OTUB1 OXCT1 P4HB PA2G4 PABPC1 PABPC4 PABPN1 PAICS PAPSS1 PARK7 PARP1 PC PCBP1 PCBP2 PCCA PCID2 PCK2 PCMT1 PCNA PDCD11 PDCD6IP PDE12 PDHA1 PDHB PDIA3 PDIA4 PDIA6 PDK3 PDPR PDS5B PDXP PEBP1 PELP1 PES1 PFAS PFKL PFKM PFKP PFN1 PGAM5 PGD PGK1 PGLS PHB1 PHB2 PHF8 PHGDH PIP PITRM1 PKM PKN2 PLAA PLEC PLK1 PLOD1 PMPCB PNN PNP PNPLA6 PNPT1 POGZ POLD1 POLDIP3 POLR1A POLR1B POLR1C POLR1D POLR2A POLR2B POLRMT POP1 PPA1 PPIA PPIB PPIH PPP1CA PPP1CB PPP1CC PPP1R8 PPP2R1A PRDX1 PRDX2 PRDX3 PRDX4 PRDX6 PRKCA PRKCSH PRKDC PRPF19 PRPF31 PRPF6 PRPF8 PRPS1 PSMA3 PSMA4 PSMA5 PSMA7 PSMB2 PSMB3 PSMB5 PSMC1 PSMC2 PSMC3 PSMC4 PSMC5 PSMD1 PSMD2 PSMD4 PSPC1 PTBP1 PTCD3 PTGR3 PTPMT1 PTPN1 PTPN13 PTPRF PUM1 PUM3 PURA PUS1 PWP2 PYCR1 PYCR2 PYGL RAB13 RAB1A RAB1B RAB21 RAB2A RAB3GAP2 RAB7A RAC1 RACK1 RAD21 RAD50 RALY RAN RANBP1 RANBP2 RANGAP1 RAP1B RARS1 RBM14 RBM15 RBM25 RBM28 RBM34 RBM39 RBM8A RBMX RCC1 RCL1 RCN1 RCN2 RDH11 RECQL RECQL5 RFC1 RFC3 RFC5 RHOG RHOT1 RHOT2 RIF1 RNF40 RNH1 RNPS1 RPA1 RPL10 RPL10A RPL11 RPL12 RPL13 RPL13A RPL14 RPL15 RPL17 RPL18 RPL18A RPL19 RPL21 RPL22 RPL23 RPL23A RPL26 RPL27 RPL3 RPL30 RPL31 RPL35 RPL35A RPL36 RPL4 RPL5 RPL6 RPL7 RPL7A RPL8 RPL9 RPLP0 RPLP2 RPN1 RPN2 RPS10 RPS11 RPS12 RPS13 RPS14 RPS15A RPS16 RPS17 RPS18 RPS19 RPS2 RPS20 RPS24 RPS25 RPS26 RPS27 RPS3 RPS3A RPS4X RPS6 RPS7 RPS8 RPS9 RPSA RPTOR RRBP1 RRP12 RRP1B RRP9 RRS1 RSL1D1 RTCB RTRAF RUVBL1 RUVBL2 S100A7 S100A8 S100A9 SAE1 SAFB SAMD1 SAMHD1 SARNP SBDS SCFD1 SCML2 SCRIB SDHA SEC22B SEC23A SEC23B SEC24C SEC31A SEC61A1 SEH1L SENP1 SENP3 SEPTIN9 SERPINB12 SERPINB3 SERPINH1 SET SETD1A SF3A1 SF3A3 SF3B1 SF3B2 SF3B3 SFPQ SFXN1 SFXN4 SGPL1 SHMT2 SIN3A SKIC8 SLC16A1 SLC1A5 SLC25A1 SLC25A11 SLC25A12 SLC25A13 SLC25A15 SLC25A20 SLC25A21 SLC25A22 SLC25A24 SLC25A3 SLC25A4 SLC25A5 SLC25A6 SLC27A4 SLC35B2 SLC3A2 SLC7A5 SLIRP SLTM SMARCA1 SMARCA4 SMARCA5 SMARCC2 SMC1A SMC2 SMC3 SMCHD1 SMPD4 SMU1 SND1 SNRNP200 SNRPA1 SNRPN SNTB2 SNU13 SNX27 SNX9 SON SPART SPG7 SPR SPTAN1 SPTBN1 SPTLC1 SRM SRP68 SRP72 SRPRA SRPRB SRRT SRSF1 SRSF10 SRSF3 SRSF9 SSBP1 SSR4 SSRP1 STAT1 STAU1 STAU2 STOML2 STRBP STT3A STXBP3 SUCLA2 SUCLG1 SUCLG2 SUGP2 SUGT1 SUPT16H SUPV3L1 SYNCRIP TACO1 TAMM41 TARDBP TARS1 TARS2 TBL3 TCF4 TCOF1 TCP1 TECR TEX10 TFAM TFRC TGM1 TGM3 THEM4 THNSL1 THOC2 THOC3 THOC5 THOC6 THRAP3 TIAL1 TIMCC TIMM23 TIMM29 TIMM44 TIMM50 TKT TM9SF3 TMED10 TMEM11 TMEM165 TMEM33 TMTC3 TMX1 TNRC6B TOMM22 TOP1 TOP2A TOP2B TOR1AIP1 TP53BP1 TPI1 TPR TRA2A TRA2B TRAP1 TRIM25 TRIM28 TRMT1 TRMT112 TRMT1L TRRAP TRUB1 TSFM TSLIG3A TTN TUBA1B TUBB TUBB2B TUBB3 TUBB4B TUBB6 TUFM TXN U2AF1 U2AF2 U2SURP UBA1 UBAC2 UBB UBE2M UBR4 UBR5 UBTF UFL1 UFSP2 UGDH UGGT1 UNC45A UPF1 UQCRC1 UQCRC2 URB1 URB2 USO1 USP14 UTP15 UTP18 UTP4 UTP6 UTRN VARS1 VCP VDAC1 VDAC2 VDAC3 VIM VPS26A VPS35 VTA1 VWA8 WAPL WARS1 WDHD1 WDR1 WDR11 WDR18 WDR3 WDR36 WDR46 WDR75 WRNIP1 XPO1 XPOT XRCC5 XRCC6 XRN2 YBX1 YBX3 YME1L1 YTHDF2 YWHAE YWHAG YWHAH YWHAZ ZC3H11A ZC3H18 ZC3HAV1 ZCCHC8 ZFR ZMYM2 ZMYM4 ZMYND8 ZNF326

Column: 13059_2019_1814_MOESM2_ESM.xlsx-GFP_WT_RINGmut-Unnamed_2
Caption: In line with previous reports [18, 19, **2**]  Additional file 2: Table S1. with MaxQuant analysis of MS data from the SILAC-AP for GFP-MKRN1wt, GFP-MKRN1PAM2mut, and GFP-MKRN1RINGmut. (XLSX 1409 kb)
Genes (1029): AAAS AARS2 AATF ABCD3 ABCE1 ABCF2 ABHD10 ACAA2 ACAD11 ACAD8 ACADM ACAT1 ACBD3 ACIN1 ACLY ACO2 ACOT7 ACOT8 ACP1 ACSL1 ACSL3 ACSL4 ACTN1 ACTN4 ACTR1A ADAR ADNP AFDN AFG3L2 AGO1 AGO2 AGPS AHCY AHNAK AIFM1 AK2 AKAP8 AKAP8L ALDH18A1 ALDH1B1 ALDH1L2 ALDH2 ALDH5A1 ALDH6A1 ALDH7A1 ALDH9A1 ALDOA ALOX12B ALYREF ANXA1 AP1G1 AP1M1 AP2A1 AP2A2 AP2B1 AP2M1 AP2S1 AP3D1 AP3S1 APOBEC3F ARCN1 ARF6 ARG1 ARHGEF2 ARIH1 ASCC3 ASNS ASPH ASS1 ATAD3A ATAD3B ATP1A1 ATP1B3 ATP2A2 ATP2B1 ATP5F1A ATP5F1B ATP5F1C ATP5PO ATXN2 ATXN2L AZGP1 BAZ1A BAZ1B BCLAF1 BLM BLMH BLVRA BOP1 BRIX1 BUB3 C1QBP CAD CALML5 CAND1 CANX CAPN1 CAPRIN1 CAPZB CASP14 CAT CBR1 CBX3 CBX4 CCAR1 CCDC47 CCDC86 CCT2 CCT3 CCT4 CCT5 CCT6A CCT7 CCT8 CDC16 CDC27 CDC42 CDC5L CDIPT CDSN CEBPZ CENPV CFL1 CHAMP1 CHCHD3 CHLSN CHTOP CKAP4 CKB CLIC1 CLPX CLTC CMAS CNOT1 CNP CNPY2 COMT COPA COPB1 COPB2 COPE COPG1 COPZ1 COQ8A CPEB4 CPNE3 CPS1 CPSF1 CPSF2 CPSF3 CPSF6 CPT1A CPVL CRNKL1 CS CSDE1 CSE1L CSTA CSTF1 CTBP2 CTNND1 CTPS1 CTSD CXXC1 CYB5R3 DAP3 DARS1 DARS2 DCAF7 DCD DDB1 DDOST DDX1 DDX10 DDX17 DDX18 DDX21 DDX27 DDX28 DDX39A DDX39B DDX41 DDX46 DDX47 DDX49 DDX5 DDX50 DDX51 DDX52 DDX56 DDX6 DHRS4 DHRS7B DHX15 DHX29 DHX30 DHX36 DHX37 DHX40 DHX57 DHX9 DIMT1 DIS3 DKC1 DLAT DLD DLST DNAJA1 DNAJA3 DNAJB11 DNMT1 DNTTIP2 DPM1 DRG1 DSC1 DSC3 DSG1 DSP DYNC1H1 EARS2 EBNA1BP2 ECH1 ECHS1 EEF1D EEF1G EEF2 EEFSEC EFTUD2 EIF2A EIF2AK2 EIF2S1 EIF2S2 EIF3A EIF3B EIF3D EIF3F EIF4A1 EIF4A3 EIF4G1 EIF4G2 EIF4G3 EIF6 ELAVL1 ELP1 EMD ENO1 EPB41L2 EPB41L3 EPRS1 ERLIN1 ERLIN2 ERP29 ESYT1 ESYT2 ETFA EWSR1 EXD2 EXOSC10 FABP5 FAF2 FAHD1 FAM120A FAM120C FAR1 FARSA FARSB FASN FASTKD2 FASTKD5 FBL FECH FEN1 FH FHL1 FIP1L1 FLNA FLNB FLNC FLOT1 FMR1 FUBP1 FUBP3 FUS FXR1 G3BP1 G3BP2 GANAB GAPDH GART GATAD2A GATD3 GCAT GEMIN5 GFM1 GFM2 GFPT1 GGCT GLIPR2 GLS GLYR1 GMPS GNAI3 GNB1 GNE GNL2 GNL3 GNL3L GOLGA4 GOT2 GPATCH4 GRHPR GRSF1 GRWD1 GSDMA GSPT1 GSTP1 GSTZ1 GTF2I GTF3C1 GTF3C3 GTF3C4 GTF3C5 GTPBP4 GTPBP6 GUF1 H1-0 H1-10 H1-2 H1-4 H2BC26 H3C15 H4C1 HACD3 HADHA HADHB HAL HAX1 HBS1L HDHD5 HEATR1 HELZ HELZ2 HIBCH HINT1 HINT2 HK1 HNRNPA0 HNRNPA2B1 HNRNPA3 HNRNPAB HNRNPD HNRNPDL HNRNPF HNRNPH1 HNRNPH2 HNRNPH3 HNRNPK HNRNPL HNRNPM HNRNPR HNRNPU HNRNPUL1 HP1BP3 HSD17B10 HSD17B12 HSD17B4 HSD17B7 HSP90AA1 HSP90AB1 HSP90B1 HSPA1A HSPA4 HSPA5 HSPA8 HSPA9 HSPB1 HSPD1 HSPE1 HUWE1 HYOU1 IARS1 IARS2 ICMT IDH2 IDH3A IDH3B IDH3G IGF2BP1 IGF2BP2 IGF2BP3 IK ILF2 ILF3 IMMT IMP4 INTS11 INTS7 IQGAP1 IRS4 JUP KARS1 KAT7 KHDRBS1 KHSRP KIF11 KIF2A KIF5B KMT2A KPNA6 KPNB1 KRI1 KRR1 KRT18 KTN1 L2HGDH LANCL1 LAP3 LARP1 LARP4 LARP4B LARP7 LARS1 LAS1L LBR LCN1 LDHA LDHB LEMD3 LGALS1 LGALS7 LIG3 LLGL1 LMNA LMNB1 LMNB2 LONP1 LRPPRC LRRC40 LRRC47 LRRC59 LSG1 LTF LYAR LYPLA1 LYPLAL1 MACROH2A1 MACROH2A2 MAGOHB MAP1B MAPK1 MARK2 MATR3 MCCC1 MCCC2 MCM3 MCM3AP MCM4 MCM5 MCM6 MCM7 MDC1 MDH2 ME2 MECP2 MEN1 MIF MKI67 MKRN1 MKRN2 MOV10 MPG MPHOSPH10 MRE11 MRI1 MRPL1 MRPL11 MRPL12 MRPL14 MRPL17 MRPL22 MRPL24 MRPL39 MRPL4 MRPL41 MRPL46 MRPL9 MRPS11 MRPS14 MRPS15 MRPS18B MRPS21 MRPS22 MRPS23 MRPS25 MRPS26 MRPS27 MRPS28 MRPS31 MRPS33 MRPS34 MRPS7 MRPS9 MRTO4 MSH2 MSI1 MTHFD1 MTHFD1L MTIF2 MTPAP MTREX MYBBP1A MYEF2 MYH9 MYO1B MYO1C MYO1D NAA15 NACA NAMPT NARS1 NARS2 NAT10 NBN NCAPH NCBP3 NCKAP1 NDUFA10 NDUFS1 NDUFS2 NDUFS3 NEFM NFX1 NFXL1 NIFK NIPSNAP2 NKRF NMD3 NME3 NOC2L NOL11 NOL9 NOLC1 NONO NOP16 NOP2 NOP56 NOP58 NPEPPS NPM1 NSF NSUN2 NSUN5 NTPCR NUCLEOLIN NUDT21 NUFIP2 NUMA1 NUP107 NUP133 NUP155 NUP160 NUP188 NUP205 NUP210 NUP214 NUP37 NUP88 NUP93 NUP98 NVL NXF1 OAT OPA3 OTUB1 OXCT1 P4HB PA2G4 PABPC1 PABPC4 PABPC4L PABPN1 PAN2 PARP1 PARS2 PC PCBP2 PCK2 PCMT1 PCNA PDCD11 PDCD6IP PDE12 PDHA1 PDHB PDIA3 PDIA4 PDIA6 PDK3 PDPR PEBP1 PES1 PFAS PFKP PFN1 PGAM5 PGD PGK1 PGP PHB1 PHB2 PHF6 PHGDH PIP PITRM1 PKM PKN2 PLAA PLEC PLK1 PMPCB PNN PNPLA6 POGZ POLDIP2 POLDIP3 POLR1B POLR1C POLR1D POLR2A POLR2B POLR2E POLRMT POP1 PPA1 PPIA PPIB PPIH PPP1CA PPP1CB PPP1CC PPP1R8 PPP2R1A PRDX1 PRDX2 PRDX3 PRDX4 PRDX6 PRKCSH PRKDC PRKRA PRPF19 PRPF31 PRPF6 PRPF8 PRRC2A PRRC2C PSMA3 PSMA5 PSMA6 PSMB1 PSMB2 PSMB3 PSMB5 PSMC1 PSMC2 PSMC3 PSMC4 PSMC5 PSMC6 PSMD10 PSMD11 PSMD2 PSMD4 PSPC1 PTBP1 PTCD3 PTGR3 PTPN1 PTPN13 PUF60 PUM1 PUM2 PUM3 PURA PURB PUS1 PWP2 PYCR1 PYCR2 PYGL RAB13 RAB14 RAB21 RAB5C RAB7A RACK1 RAD50 RALY RAN RANBP1 RANBP2 RANGAP1 RARS1 RBM10 RBM14 RBM15 RBM25 RBM28 RBM34 RBM39 RBMX RCC1 RCL1 RCN1 RCN2 RDH11 RECQL RFC1 RFC2 RFC3 RFC5 RHOG RIF1 RMP64 RNH1 RNPS1 RPA1 RPF2 RPL10 RPL10A RPL11 RPL12 RPL13 RPL14 RPL15 RPL17 RPL18 RPL18A RPL19 RPL21 RPL22 RPL23 RPL23A RPL24 RPL27 RPL28 RPL3 RPL30 RPL31 RPL32 RPL35 RPL35A RPL36 RPL38 RPL4 RPL5 RPL6 RPL7 RPL7A RPL8 RPL9 RPLP2 RPN1 RPN2 RPS11 RPS12 RPS13 RPS14 RPS15A RPS16 RPS17 RPS18 RPS19 RPS2 RPS20 RPS23 RPS24 RPS25 RPS3 RPS3A RPS4X RPS6 RPS7 RPS8 RPS9 RPSA RRBP1 RRP12 RRP1B RRP9 RSL1D1 RTCB RTRAF RUVBL1 RUVBL2 S100A9 SAE1 SAFB SAFB2 SAMD1 SAMHD1 SAP18 SARNP SART1 SBDS SCFD1 SCML2 SDHA SEC22B SEC23A SEC24C SEC61A1 SEH1L SENP3 SEPTIN9 SERPINA12 SERPINB12 SERPINH1 SETD1A SF1 SF3A1 SF3A3 SF3B1 SF3B2 SF3B3 SF3B6 SFPQ SFXN1 SFXN4 SGPL1 SHMT2 SKIC8 SKP1 SLC16A1 SLC1A5 SLC25A1 SLC25A11 SLC25A12 SLC25A13 SLC25A15 SLC25A20 SLC25A3 SLC25A5 SLC25A6 SLC27A4 SLC3A2 SLC7A5 SLIRP SLTM SMARCA5 SMARCC1 SMC1A SMC2 SMC3 SMCHD1 SMG6 SMU1 SND1 SNRNP200 SNRPA SNRPA1 SNRPD1 SNRPD2 SNU13 SNW1 SNX27 SNX9 SON SPR SPTAN1 SPTBN1 SPTLC1 SRM SRP14 SRP68 SRP72 SRPRA SRPRB SRRT SRSF1 SRSF10 SRSF2 SRSF3 SRSF6 SRSF7 SRSF9 SSB SSBP1 SSR1 SSR4 SSRP1 STAU1 STAU2 STIP1 STOML2 STRBP STXBP3 SUCLA2 SUCLG1 SUCLG2 SUGP2 SUGT1 SUPT16H SUPV3L1 SYNCRIP TACO1 TAGLN2 TAMM41 TARDBP TARS1 TARS2 TBCB TBL3 TCOF1 TCP1 TECR TEX10 TFAM TGM1 TGM3 THEM4 THNSL1 THOC2 THOC3 THOC6 THRAP3 TIAL1 TIMM44 TIMM50 TKT TM9SF3 TMED10 TMED9 TMEM11 TMEM165 TMEM33 TMX1 TNRC6A TNRC6B TOMM22 TOP1 TOP2A TOP2B TP53RK TPI1 TPR TRA2A TRA2B TRAP1 TRIM25 TRIM28 TRMT1L TRRAP TSFM TSLIG3A TUBB TUBB2B TUBB3 TUBB4B TUBB6 TUFM TXN U2AF1 U2AF2 U2SURP UBA1 UBAC2 UBAP2L UBE2M UBTF UFL1 UFSP2 UGDH UNC45A UPF1 UPF3B UQCRC1 UQCRC2 URB2 USO1 USP14 UTP14A UTP15 UTP4 UTRN VARS1 VCP VDAC1 VDAC2 VDAC3 VIM VPS35 VTA1 VWA8 WAPL WARS1 WDR1 WDR11 WDR18 WDR3 WDR36 WDR46 WDR75 WDR82 XPO1 XPOT XRCC5 XRCC6 XRN1 XRN2 YBX1 YBX3 YME1L1 YTHDC2 YTHDF2 YWHAE YWHAG YWHAH YWHAZ ZC3H11A ZC3H18 ZC3H8 ZC3HAV1 ZCCHC3 ZFR ZMYM4 ZMYND8 ZNF326 ZNF768
